Paper: PMC9281170 (part 3 of 10)
Gene lists read by software from the paper's tables and supplementary files (Rummagene). Names were converted to human gene symbols, whatever the organism studied; row order is not kept.

Column: 12859_2022_4817_MOESM3_ESM.xlsx-sc2marker_DB_B-gene
Caption: of all true labels for each method and data set are shown in Fig. **3**  Additional file 3: Results of markers detection for HCA-Lung&PBMC dataset with sc2marker and other competing methods
Genes (149): AAMP IFITM1 CD82 IFNGR1 LY9 ST6GAL1 AXL LGALS1 CXCR3 ICAM1 TLN1 AIMP1 TGFB1 GOLPH3 EZR RPS19 ADAM28 ARSA ITGB7 SLAMF7 CD38 PTPRC SEMA4A ERP44 CLPTM1 CD27 FERMT3 IL10RA NR3C1 SDC1 SELPLG ITM2B LAMP1 CD46 TNIP1 LSM1 CD180 SELL CD79B FCGR2B ATRAID IGSF8 LAP3 CLDN11 SYK ICAM2 PDIA3 ITGA6 TGFBR2 CD74 ADGRE5 HLA-DRB1 SLC38A1 HMGB1 CLIC4 EBAG9 FCER2 PRNP BST2 NR4A2 CD99 CD83 B2M ATP5F1B RAC1 TNFSF13B ATP1B3 APLP2 MSN ERP29 ROCK1 TNFRSF13C PEBP1 CD79A PDE4B CADM1 CD44 P4HB GPM6A PARM1 PECAM1 ATP6AP2 HSPA5 CD55 CCND2 CD320 FCGRT CD9 HLA-DRA GYPC HSPA9 MS4A1 CAST P2RY8 HCST RALA ITGB2 LTB IL6ST TNFRSF14 ANXA5 HNRNPU ITGB1 SIVA1 M6PR HSPA8 IFNAR1 CD53 CORO1A IL16 CD164 LRPAP1 GDI2 GRN KCNA3 GPI ITGAE TNFSF10 GAS6 CD2BP2 PDIA4 ABCG1 CALR NCKAP1L CD63 RPL13A CYBB CD40 B4GALT1 HSPB1 HSP90AB1 VSIR CTSB C11orf24 HSP90AA1 TMEM123 CD19 CD37 C1QBP SBDS LAMP2 PDGFA SLC3A2 SLC7A5 CD151 CD48 CAP1 S1PR1 ITGA4

Column: 12859_2022_4817_MOESM3_ESM.xlsx-sc2marker_DB_cd8t-gene
Caption: of all true labels for each method and data set are shown in Fig. **3**  Additional file 3: Results of markers detection for HCA-Lung&PBMC dataset with sc2marker and other competing methods
Genes (121): ATRAID P2RY8 PRNP CCL5 CD2 TMEM123 IL7R IL2RB CD164 CAST NCR3 CXCR3 JAML PDE4D HSP90AB1 B4GALT1 IL21R CD82 MSN ITGB2 ITGA4 ATP5F1B PDGFA LGALS1 CD69 ITGB1 TNFRSF1B TNIP1 TGFBR2 PEBP1 P4HB CMTM6 PSTPIP1 STK10 CLEC2D XCL1 LAMP1 LTB HSPA5 TGFB1 AXL SLC38A1 HSPB1 NR3C1 SLC3A2 CAP1 S1PR1 HSPA9 C1QBP CD6 CD3D BST2 CD8B NR4A2 TNF GABARAPL1 CD247 CD46 CD48 CD37 KLRD1 ADGRE5 CALR TLN1 ROCK1 HNRNPU TNFSF13B HSPD1 CD53 CORO1A B2M RPL13A IFNG CCND2 LYST EZR SIT1 HLA-DRB1 HLA-DRA GPI HSP90AA1 TNFRSF14 HSPA8 SLC7A5 GYPC CCL4 IL16 BSG CD96 CD74 MIF SBDS CD27 CLDN11 F2R CD7 PECAM1 HMGB1 KLRB1 ANXA5 HAVCR2 IFITM3 IFITM1 CD3E ITM2B ATP6AP2 CD8A CD63 ERP29 ATP1A1 CXCL13 CD44 HCST CD3G PTPRC RPS19 LAG3 PDIA3 ITGAE CD99 ITGAL

Column: 12859_2022_4817_MOESM3_ESM.xlsx-sc2marker_DB_macro-gene
Caption: of all true labels for each method and data set are shown in Fig. **3**  Additional file 3: Results of markers detection for HCA-Lung&PBMC dataset with sc2marker and other competing methods
Genes (305): KCNMA1 CIITA TM7SF3 PDE4B PGRMC1 ITGA4 ITGAX SLC7A5 MIF ITM2B NOTCH2 PEBP1 EBI3 PTAFR LNPEP ADAM10 GPR84 SLC31A1 JAML CD44 HCST ADGRE5 TREM2 PDGFA IL4R CD2BP2 TLR4 LAP3 IL3RA FCGR2B TGFBR2 CD164 CD4 C1QBP SLC23A2 NCOR2 CXCL16 ITGAE CD99 TIMP2 CD81 NCKAP1L TGFBR1 IL27RA NFAM1 ANPEP CSF2RB SLC6A6 ATP6V0A2 ITGAM MCOLN1 ALCAM CCL19 NPTN USP14 IL2RG STX4 PLXNC1 IDO1 ABCG1 SELPLG CSF1R P2RY6 HSP90AB1 AGTRAP GRN SELL TMEM123 GPR132 CD63 ITGAV PILRA LRP1 SLC12A9 MRC1 P2RX7 SPN C5AR1 CD9 CD83 CCR1 GAB2 VEGFA ERP44 MYO9B CLEC5A ITGB2 S100A8 CD38 CD163 CCR2 DSC2 ATP1A1 NR4A2 CXCL9 FCGR1A NAMPT CSF2RA REEP4 GSS CCL4 MS4A6A CTSB SLC12A7 CD48 SLC3A2 SLC1A3 SLC8A1 TRPV2 SEMA4A ROCK1 IGFLR1 SLC8B1 GDI2 PLXND1 RPL13A ENG PRNP ADAM9 CD274 FCGRT CD2AP PIEZO1 AAMP CD53 IFITM3 STK10 CCRL2 CD46 IL15RA MILR1 TNFRSF10B FCER1G ITGB7 OLR1 TLR2 CD47 GPR157 IL21R CAST TNFSF10 IFNAR1 IL18BP ARSA SEMA4D CCL2 PTGER4 IL16 GPR183 RPS19 FCGR3A IL13RA1 APOE CCND2 EZR SERPINF2 IL18 HSPD1 ANXA5 FERMT3 SPP1 SIVA1 GOLPH3 APLP2 CALR CD36 PTPRC TNFRSF1B HSP90AA1 CCL5 CNP TNFSF13 IFITM1 NECTIN2 ATP1B1 HNRNPU CXCL11 HBEGF CKLF CD84 TNFSF13B ATP1B3 MSR1 HSPA8 MR1 ITGA5 IL7R IL15 RHBDF2 SLC4A7 CD14 NR3C1 HLA-DRB1 CD82 ABCA1 CAP1 LAMP1 ICAM1 NRP1 TNFRSF1A RAC1 CD151 PDIA4 APP TLN1 ATP5F1B IFNGR1 TTYH3 GABARAPL1 HSPA5 HSPB1 ITGB1 CLPTM1 GPI C3AR1 CD37 MYOF CTSL SPPL2A PLAU PLXNB2 BST2 ERP29 HLA-DRA TRAF3 ATP6AP2 B2M LRPAP1 CYBB TFRC IL17RA VSIR IL1RN CD55 DAGLB GYPC S1PR4 SLC44A1 PDCD1LG2 MSN CD74 CLIC4 ATRAID SIGLEC10 PTPRJ LAMP2 PSEN1 CDCP1 LSM1 FN1 PEMT PECAM1 CTSD TGFB1 SYK SDC4 M6PR TNFRSF14 CD40 CMTM6 LAIR1 LTB PDIA3 B4GALT1 CLDN11 CSF3R CMKLR1 CORO1A IL10RA ENTPD1 HSPA9 CD33 HMGB1 CD86 FPR2 FURIN FLOT2 LYST BSG HAVCR2 CD68 ANO6 LILRB4 SCO1 TNF CMTM7 PLAUR FCGR2A SLAMF7 PSTPIP1 LGALS1 S100A9 ADAM28 SIGLEC1 P4HB RALA PTPN11 SCARB2 CLEC12A CMTM3 TNIP1 ADAM8 CD69 ADGRE2 IGF2R

Column: 12859_2022_4817_MOESM3_ESM.xlsx-sc2marker_DB_mDC-gene
Caption: of all true labels for each method and data set are shown in Fig. **3**  Additional file 3: Results of markers detection for HCA-Lung&PBMC dataset with sc2marker and other competing methods
Genes (268): FLOT2 TGFBR1 TNFSF13 NR3C1 TRPM4 THBS1 IL6ST CD151 P2RY8 S100A9 FCGR1A GPI CAP1 CD1C SLC3A2 ADGRE5 PTPRC GAB2 TNFSF14 PLAUR TNFRSF9 HBEGF IGFLR1 NOTCH2 SEMA4A PGRMC1 LRP1 LAP3 IL2RG HCST SLC12A7 CCR6 IL13RA1 CMTM7 ENTPD1 CMTM3 TGFB1 IL10RA REEP4 NECTIN2 GPR183 TM7SF3 PSTPIP1 TIMP2 CD14 CD1D THBD CLPTM1 LAMP2 IFITM3 EZR GYPC PILRA ADAM28 FCGR2A ITGAM CTSB ANPEP RALA CD164 ERP29 SLC6A6 CD99 LNPEP ITGAE ARSA SULF2 ADAM8 TSPAN32 TRIP10 ITM2B CD69 CD55 HSPA5 TGFBR2 CD40 TNFSF10 CSF2RA ATP6V0A2 NAMPT CCR7 C1QBP CD36 CMTM6 SEMA6B PDLIM2 AGTRAP ERP44 TNFRSF1B CSF3R ABCA1 ANXA5 CXCL16 IL17RA PEBP1 CD1E LRPAP1 PTPN11 IL1RN CD47 TNFRSF10B ATP1B1 CD1A CKLF P2RY6 LGALS1 CD33 ITGB1 PTGER4 CNP CD63 PDIA4 ADAM9 CD84 CYBB CSF1R FERMT3 ADAM10 CD2BP2 TNIP1 B4GALT1 PRNP PDE4B IDO1 TMEM123 FCER1G CD48 CCL5 MSN M6PR PLXND1 ATP6AP2 ICAM1 HSPD1 CIITA SERPINF2 HSP90AB1 HSPA8 PDGFA RPL13A SLC41A3 ADA IL1R2 STX4 PLXNB2 RAC1 LSM1 GPR157 APLP2 CD4 ATP1A1 TNFRSF14 IL16 AAMP TNFRSF12A PARM1 CD2AP SELL EBAG9 APP SIGLEC10 CD46 PAM IL18BP B2M HNRNPU ADGRE2 FLT3 SLC16A6 HMGB1 ITGAX SLC44A1 NR4A2 ABCG1 SLC7A5 TNF SEMA7A HSP90AA1 CD37 BSG SLC12A9 FLT1 ITGAV GDI2 PDIA3 ITGA4 SYK VEGFA LILRB4 GOLPH3 STK10 ATP5F1B MRC1 KLHL20 VSIR JAML SDC4 CLDN1 SIVA1 ATRAID SLC38A1 GAS6 CALR TRPV2 CD74 LYST LAMP1 IFNAR1 AXL IL21R SBDS AREG S100A8 FCGRT HAVCR2 IL18 HSPA9 CD83 CD68 PTAFR MSLN FCGR2B DAGLB ANO6 SLC29A1 CORO1A HSPB1 CD86 GPR65 IL7R NCKAP1L IFNGR1 CLDN11 SLC8A1 ENG PLPP1 CD44 MYOF ALCAM PDE4D ITGA5 HLA-DRB1 CD53 GPR132 TNFSF13B FCER1A ITGB7 CD82 PLAU CCND2 IFITM1 ITGB2 HLA-DRA IL3RA GRN GPR84 CYSLTR1 CD2 PECAM1 GABARAPL1 SELPLG NCOR2 MS4A6A LTB TNFRSF1A ATP1B3 SPPL2A BST2

Column: 12859_2022_4817_MOESM3_ESM.xlsx-sc2marker_DB_pDC-gene
Caption: of all true labels for each method and data set are shown in Fig. **3**  Additional file 3: Results of markers detection for HCA-Lung&PBMC dataset with sc2marker and other competing methods
Genes (138): TLN1 ATP5F1B TNFRSF21 GPR183 CD37 IL10RA NR3C1 SLC6A6 TGFB1 SYK IL3RA LAP3 CAP1 ITGB1 TGFBR2 IL17RA CYSLTR1 THBD ATP6AP2 C1QBP SLC7A5 ATP1B3 ATP1A1 CNP SLC23A2 ITGB2 MSN EZR CLDN11 CD164 HSP90AA1 CTSB FLT3 ITGAE CAST SCARB2 HSPA8 CD48 CD44 BST2 LTB AXL PDGFA ITGA4 CD83 CD2AP ICAM1 CD38 FCGRT CD47 TNFSF13B ROCK1 SPN PDE4B TNFRSF1B SCARB1 CD4 CSF2RB RELL1 GPM6B PTPN11 CLIC4 GABARAPL1 PLAUR HLA-DRB1 HMGB1 LILRB4 CMTM6 CD99 SBDS FERMT3 PDIA3 HSPA5 RC3H2 PECAM1 SLC2A1 LAMP1 PEBP1 CD55 CYBB PDIA4 APP CD63 CORO1A B4GALT1 CD36 MIF CD53 LRPAP1 IFNAR1 TNFSF13 IL6ST B2M HSP90AB1 GPI GRN RPS19 LGALS1 CD74 CLPTM1 PLXNA4 BSG PDLIM2 HNRNPU ALCAM IL16 NRP1 HSPA9 ITGAL CD82 NCKAP1L RALA SEMA7A SIVA1 PTPRC P4HB RPL13A CALR AIMP1 TNFRSF14 ABCA1 PLVAP TMIGD2 LAIR1 IGFLR1 M6PR ITM2B HCST ERP29 HLA-DRA TNIP1 TMEM123 CD68 SLC38A1 IL18R1 SULF2 SELL ABCG1

Column: 12859_2022_4817_MOESM3_ESM.xlsx-sc2marker_DB_Epithelia-gene
Caption: of all true labels for each method and data set are shown in Fig. **3**  Additional file 3: Results of markers detection for HCA-Lung&PBMC dataset with sc2marker and other competing methods
Genes (434): PDIA3 DCBLD2 MUC16 IL15 APP AREG TGFA FOLR1 LDLR GPR153 GABARAPL1 CMTM6 ATP1A1 PLXNB1 HRH1 MIF CLDN12 PGP TRPM4 ITGB1 HNRNPU ALCAM TNFRSF14 BMP1 CD40 GDI2 ARSA CD164 MYO9B CD99 CTF1 BACE2 SLC12A9 TNFRSF18 IL1R1 HSPB1 SLC29A1 SLC52A2 RPS6KB1 ATP6AP2 RYK ROCK1 CD81 ST6GAL1 PARM1 CD82 SEZ6L2 FCGR2A CD44 PVR HLA-DRA ATP5F1B BSG EPHA2 DSC2 THBS1 NCOR2 IRAK1BP1 PEMT ADGRG1 CAV2 CD74 ABCA7 ITGA2 LSM1 PROCR HSP90AA1 CIITA ECE1 M6PR SERPINF2 HSP90AB1 CMTM7 PDIA4 CD2BP2 ESYT3 CXADR ANO6 FERMT2 FZD5 INSR RALA ABCC1 CCND2 EPS8 CLIC4 AAMP EBAG9 CTSD HLA-DRB1 GOLPH3 VLDLR PROM2 IL1RAP DNER PIEZO1 SLC38A1 CD274 CSF3R BMPR2 BMP4 PPBP FLOT2 ERP44 SGCB AMN TRAF3 OR6C6 PLXNA3 NT5E LYST CMTM8 IL18 EPHA1 ERBB2 B4GALT1 GJB2 ROBO1 FBLN5 ENG NRP1 CELSR1 S100A9 SIVA1 BCAM TGFB1 IGSF8 SYK IL15RA ATP1B1 DSG2 REEP4 AIMP1 GPR39 CD99L2 MYOF RAC1 EFNA5 SDC4 SYNJ2BP IDE CLDN7 KIT LGALS1 HPN ITGAV TMEM25 SLC7A5 CD2AP TNFRSF10B PEBP1 MUC1 LAMP1 CD9 IL17RA FAT1 CTSB HCAR2 RAMP1 SLC12A7 CAST ENTPD6 NPTN PLAU EREG ATP6V0A2 CDH1 COL25A1 CD151 CFI WNT5B ADGRV1 ITGAE DAG1 LPAR2 IL17RC ARHGEF5 GAB2 CCL4 PDGFA PANX1 C11orf24 MRC2 ADAM10 IL6ST SLC9A1 ADGRF3 PGRMC1 ITGA3 EPCAM ITGB4 SLC39A6 TPBG BST2 SCARB1 ICAM1 SLC29A2 FGA PODXL FAM3B SLC29A4 NAMPT FKRP LNPEP ADAM8 USP14 TTYH3 CD47 TNIP1 TNFSF13B TMEM102 STX4 LIF PTPRK CLDN11 LRP1 SLC23A2 CD24 TRIP10 AGRN TGFBR1 TNFRSF21 CLDN18 PSEN1 LY6D RPS19 ADGRE5 GLRB MCOLN1 KISS1R DUOX1 CRYAB ATP1B3 IL27RA HYAL2 PLG CLPTM1 FCGRT CSF1 CHL1 HSPA8 NR4A2 ACE2 EZR CADM1 APOE VIPR2 MUC4 HSPD1 LAMP2 BMPR1A LGR4 TJP1 MFGE8 F3 F11R SLC46A1 VEGFA HMGB1 C1QBP PDGFC MSLN CCL28 LRPAP1 TMEM123 FGFRL1 GRN IGF1R PLPP3 PLA2G1B S100A8 PRNP SLC46A2 B2M CX3CL1 STEAP4 NECTIN1 SLC2A1 PLXNB2 PRSS8 PAM SPPL2A SCARB2 ITGB2 CHRNB1 XPOT GCNT1 CXCR3 CD63 CD320 NUP85 FZD4 FZD1 PLXNA1 ANO9 INTU CNP CRIM1 ACKR3 IL6 PF4 CSF2 RHBDF2 CMTM4 SP1 GPM6B SLC6A6 ERP29 SCNN1G TSHR CALR SBDS ACVR2B JAG1 NECTIN2 LRP6 CEP290 SPP1 POLR1G SEMA4C FN1 SLC8B1 SDC1 ACVR1B AGTRAP TNFSF10 SLC41A3 GDF11 CD46 SLC3A2 EPHB4 SEMA6A SLC11A2 DDR1 FAS HSPA9 P2RY6 PLAT BACE1 CLEC2D IFNAR1 ADAM28 FURIN ADORA2B TNFRSF12A CDH11 ADGRD1 SLC44A1 CD7 PLXNA2 TFRC SULF1 PTPN11 FGFBP1 AXL GPRC5A BMP2 CD55 ERBB3 HSPA5 SLC12A6 TMEM231 NR3C1 CLDN1 PDE4D PLAUR IFNGR1 IFITM3 MSN LAP3 PLPP1 LY75 CAP1 CD14 IL4R PTPRG ADAM9 SLC31A1 CD276 EGFR EDN1 TGFBR2 SLITRK6 SLC41A1 GPR157 SORT1 PCDH9 LAIR1 LPAR1 CMTM3 CD38 ICAM2 EPHB2 S1PR4 AQP4 RPL13A NEO1 TIMP2 CDCP1 ENOX2 APLP2 ADAM17 PLXND1 TM7SF3 OCLN SLC37A4 ANXA5 PODXL2 CXCL16 STIM1 P4HB MR1 NOTCH2 KITLG GDF15 TNFRSF1A GPI TFF1 GPM6A IL17C PECAM1 TLN1 SCNN1A GAS6 CTSL ITM2B PCDH7 EPHA4 PTGFRN ABCA1 KLHL20 CRLF1 SGCE IFITM1

Column: 12859_2022_4817_MOESM3_ESM.xlsx-RankCorr-pDC
Caption: of all true labels for each method and data set are shown in Fig. **3**  Additional file 3: Results of markers detection for HCA-Lung&PBMC dataset with sc2marker and other competing methods
Genes (5): LILRA4 SERPINF1 PTPRS PLD4 PTCRA

Column: 12859_2022_4817_MOESM3_ESM.xlsx-RankCorr-mDC
Caption: of all true labels for each method and data set are shown in Fig. **3**  Additional file 3: Results of markers detection for HCA-Lung&PBMC dataset with sc2marker and other competing methods
Genes (8): FCER1A NAPSA FCGBP CD1E IL22RA2 CD1A CD1C CLEC10A

Column: 12859_2022_4817_MOESM3_ESM.xlsx-RankCorr-Epithelia
Caption: of all true labels for each method and data set are shown in Fig. **3**  Additional file 3: Results of markers detection for HCA-Lung&PBMC dataset with sc2marker and other competing methods
Genes (7): SLPI FOLR1 TFPI2 EPCAM SFN SACK1H AGR2

Column: 12859_2022_4817_MOESM3_ESM.xlsx-RankCorr-B_cell
Caption: of all true labels for each method and data set are shown in Fig. **3**  Additional file 3: Results of markers detection for HCA-Lung&PBMC dataset with sc2marker and other competing methods
Genes (6): POU2AF1 FCRL5 DERL3 IGLL5 MZB1 CD79A

Column: 12859_2022_4817_MOESM3_ESM.xlsx-CombiROC_B-Unnamed_0; 12859_2022_4817_MOESM3_ESM.xlsx-CombiROC_CD8T-Unnamed_0; 12859_2022_4817_MOESM3_ESM.xlsx-CombiROC_pDC-Unnamed_0; 12859_2022_4817_MOESM3_ESM.xlsx-CombiROC_mDC-Unnamed_0; 12859_2022_4817_MOESM3_ESM.xlsx-CombiROC_Macro-Unnamed_0; and 1 more
Caption: of all true labels for each method and data set are shown in Fig. **3**  Additional file 3: Results of markers detection for HCA-Lung&PBMC dataset with sc2marker and other competing methods
Genes (1345): CLDN16 SLURP1 TYRO3 GPR153 ADRA1B OR6M1 CXCL13 CLCA2 GRM8 NTRK2 ADGRG5 CLIC4 GABRE TSPAN32 KIR2DL3 LRP6 HCRTR1 SELL NECTIN3 ENTPD6 ENTPD1 NOTCH2 CD82 FERMT3 PCDHA11 FCAR SSTR1 PDIA3 CXCL11 CLDN1 CDH5 TLR4 CIITA SULF1 PTPN11 F3 GPR4 APLP2 CD164 BMP2 CR1L GSS GPM6B OR14K1 MIF CR2 CLDN11 TRHR PROM1 FZD4 ADGRG2 PILRA EBAG9 PROM2 TMIGD2 FCGRT SLIT2 ANGPTL3 IFNGR1 GPR152 SEMA4G CTSB STRC IL25 OR2A42 RGMA DSC1 SLC1A3 LRPAP1 RET ITGA7 PSEN1 ROR2 LAMP2 GABBR1 PTPRM SIGLEC1 PTGER4 VPREB1 THBS1 BEST2 CLEC12A RPS19 PCDH12 EPHA4 DCBLD2 BMP1 ANXA9 TRPV6 NLGN4X PDLIM2 LILRB4 OR5A2 GCNT1 PLXNC1 NCKAP1L ALK CRLF1 HCST CNNM3 SLC38A1 CLDN12 PTGDS CORIN SERPINC1 SLC39A6 IL3RA IL16 ITGAM S1PR2 TAAR1 GRIN2D CCL4 AOC3 FLT4 ADGRG1 GALR1 BGN BCHE PDE4D SLC26A4 ANO5 AIMP1 CXCL9 GPR21 OR2W3 CD2AP MC5R FGFR3 ABCG2 LTA IFITM3 AMBP SLC51B RAMP1 OR4K15 CD79B LPAR5 VEGFA CCR8 GDF6 PCDHGB4 OR4F16 OR8D1 SLCO5A1 SELE NEO1 SLITRK6 WNT4 CHRM1 TMPRSS11D LY6G6F TNFRSF18 GRIK2 ATP1A1 FBLN1 EDN1 OR4F29 FCGR2A ISLR2 IL5 CD2BP2 SSTR4 ADAM17 FLT1 PCDHGA9 TFRC CD1B PPBP CDH1 CHRNB1 PLXNB1 PCDHGC3 HSP90AA1 MFAP3 DDR1 VCAM1 GREM2 IL2 OR5V1 ITGA5 CDH20 IL10 EPCAM TIRAP AMOT OR4Q3 ATP6V0A2 PLXNB2 JAM3 PRR3 TNFRSF10B GRM6 CD36 PLA2R1 F11R TNFRSF8 AGTRAP ITM2B HMMR OR4B1 CD84 TAS1R3 LPAR6 POLR1G CACNG8 OR7C1 OR11H4 CDH3 P2RY6 LEP CCR9 B2M TMX3 IAPP PLAT CD63 GDF11 CELSR1 MAS1 ABCA8 GLDN ATP1B1 OR13D1 AREG CDH19 GDF2 P2RY8 TRPV2 ACVR2A MMP1 ERP29 WNT3A ADAM10 NCOR2 MUC17 ATP2B3 IL2RB NT5E OR6C6 ANXA5 IL18R1 ROCK1 KISS1R VIPR1 LEFTY2 CD1E TNFSF11 PCDH9 ART1 ICAM1 RAPSN SEMA4A CEP290 LNPEP OXGR1 CSPG4 CLCF1 SLCO4A1 CD99L2 OR6K3 IL1R1 TNFRSF9 ESAM CHRNB4 OR2K2 SIGLEC6 CCR2 CDH7 SLC2A1 CCL27 OR51B5 PTPRO TGFA TIMP2 IL20 MICB CAST EPHB1 NPY4R CLEC2D FGA CYBB APOA4 PLAUR OR8S1 PLXNA3 SYK PLPP3 SLC7A5 CNP UCMA LDLR GPR37L1 TNFSF10 KIRREL1 ADAM9 GRPR CD27 IRAK2 OR52D1 ITGA1 CFTR CELSR3 IFNG CCR4 KCNV2 OR2A1 MC3R GDF15 XPOT CHRND P4HB FGFRL1 MRGPRX2 CNTN2 CD74 NAALADL1 ALCAM CSF2RB FUT4 RTN4R GPIHBP1 CRIPTO ADAM12 GAS6 SLC16A8 PTPRZ1 FCER2 FFAR2 NODAL TLR3 ACKR3 CSF2 CORO1A CD28 TPBG GGT1 STK10 FZD1 OR2A4 HSPA9 TNFRSF21 IFITM1 CASR CDCP1 ACVRL1 OR6B3 PTPN3 CD180 IL1RAP ENOX2 CCND2 NECTIN1 CYSLTR2 TMEM123 SLC4A7 MSR1 P2RY4 TLN1 LAYN CD274 CD248 KLRG1 PROKR1 TNFRSF1B PLVAP ENG SLC29A1 SCO1 ABCA7 PSTPIP1 SERPINF2 ADAM28 CD68 USP14 TACR2 PCDHGB7 SERPINE3 HSP90AB1 RPL13A SEZ6L2 P2RX7 F7 TNFSF4 ITGA2B EPHB6 MUC16 NFAM1 QSOX2 PTPRU MPP3 NECTIN2 SLC3A2 OR2C3 SLC37A4 GPR15 FKRP VTCN1 GP1BA REG4 NCR3 NGFR SLC34A1 FERMT2 SLC52A3 ATP5F1B CRIM1 DAG1 CLDN7 OR4A47 HYAL2 ZP4 ADGRG3 CD99 NDP RHCG IL31 ABCA1 MC2R EREG GRN FCGR3A OR2V1 IGF1R CCL1 KDR VN1R1 SLC16A4 CDH13 GPR150 P2RY14 SLC31A1 CKLF SIVA1 SCARB1 OR10C1 FAM3B IL12RB2 TFF2 CHRM3 UNC5D HPX CD2 APLNR CNTNAP2 SLC39A14 CD14 GDF9 TMEFF1 F11 CMKLR1 OR6T1 TMEM25 APLP1 FGB CEACAM1 GLRA2 GRK5 SCUBE3 SP1 IL18 ADGRE2 GABRG1 EDN2 OR52N1 FBLN5 ITGB4 ACKR2 CD96 ADGRV1 ANO6 CCL28 GRIK1 CHRM4 EPHB4 PCDH19 PKD2L1 CCL17 CMTM4 GABARAPL1 SCNN1A IL36B GYPC PLXNA2 NAMPT NMUR2 SEMA6B SLC12A6 SPAM1 CD81 IL17RA MME MFAP3L ITGA4 OR4C15 SLC23A2 THBD SEMA4C GJB5 CNR2 VN1R2 SCG2 HTR2B ENPEP NR3C1 PGP HTR6 S1PR4 POMC RTN4RL1 ITGB1 DSG2 APOE OR51Q1 WNT2 LAMP1 B4GALT1 SERPINB10 TRPV4 IL4 PTPRJ GFRA2 CALCA S100A8 OR4P4 CHRNA3 PTPRCAP LRRC4B SLC11A2 OR4M1 CD80 SLAMF6 RSPO2 SERPINA5 PODXL2 KCND2 OR4N4 SLAMF7 DSCAML1 ROBO4 ADAMTS20 FLRT1 STX4 EZR SGCZ MR1 TBXA2R IL17RB CHST4 IL12A GPR158 ADCYAP1 CALR TNN CEACAM3 CTF1 C1QTNF4 ZDHHC5 AXL BMPR1A CD8B FGFR1 GPR19 NOTCH1 SIGLEC10 NLGN2 GYPA LAIR1 SLC41A3 SLC12A7 CCR10 EBI3 BMP7 EPHA2 TEK EPHB3 WNT6 GHR CD8A CA4 TMEM102 SERPINE2 TAS1R1 KLRB1 NCAM1 PTGDR2 SLC16A7 COL25A1 SCN4B RHBDF2 MRGPRF GPR39 SYNJ2BP KCNJ3 ATP6AP2 SLCO2A1 GPR84 GJA3 GPR26 PCDH8 PTPRK PEAR1 IL17C GPRC5A FAP SFRP1 CX3CL1 FZD5 ACKR5 CD151 GPR171 OR4D5 CSF1R BMP4 EPHA1 CMTM5 CD46 OR4C5 OXER1 RAC1 ARSA LSM1 CALY CDH18 IRAK1BP1 L1CAM TNFSF15 LYST IGDCC4 F2RL3 CALCRL CHRM2 OR5F1 MUC4 PCDH1 OR1S1 OR10K1 ATRN PSEN2 GABRD PTAFR TRPM4 EPHB2 IGSF8 OR10G3 CAV2 NCR1 IFNB1 GNRHR BCAM LRP1 TMPRSS5 OGN C8G PDGFRB CYSLTR1 SLC14A1 IL4R TGFB3 FZD10 ADORA1 MMP8 ADGRL4 ICOSLG IL13RA1 RPS6KB1 ADGRF3 KCNMA1 GOLPH3 PEMT CER1 SULF2 IL9R CD3D SLC22A12 ARNT2 KLHL20 CAPN5 OR2V2 OR2D3 LAG3 GPR82 CRYAB VLDLR C1QTNF7 TNFRSF11A SGCE OR7C2 UNC5A EPS8 FLOT2 MUC1 HNRNPU CD47 PTCHD1 IL2RG TNF IL7R CD83 CD209 CHRNA4 TSLP IL13 ADGRD1 ECE1 KIT TACR1 AGRN CLCNKB BMP6 ACVR1 FCER1G IL18RAP CD79A ADIPOQ EGFR SLC44A1 SEMA6A ANPEP PDCD1LG2 ACE2 LPAR2 HYAL4 ITGA8 OR5P3 ATP1B3 PTGER3 CEL KLRK1 KITLG GPR156 GRM7 SLC6A1 OR13C3 PLPP1 TM7SF3 PROKR2 MFGE8 OR5L1 LPL GPR78 TREML1 TNFRSF25 NCAM2 OR5D16 SLC16A6 TLR2 ITGB3 FREM2 FRAS1 TRAT1 GPR162 IGLL1 ITGA6 ADA OR51T1 SLCO4C1 CXCR1 OR8K1 OR2M4 CMTM3 NLGN1 LY6D CADM2 ADGRE5 CMTM7 PDGFA IL10RA CD24 WNT5B CDH17 PTPRC ADRA1D CD34 IL27RA TRPC1 PRKCA GRIA1 MS4A2 HBEGF IL17A EMCN ITGAE CD53 CMTM8 SLC22A17 EDNRA CSF1 KLRD1 AAMP PLG VSIR SLC22A8 CCR6 GAB2 PTPRT REEP4 GPR176 TNR CD93 PDE4B S100A9 ADORA2B OR11H1 GJC2 TNIP1 S1PR1 IDE CDH10 BSG TNFRSF4 CD1D ABCC1 OR10Q1 ADAMTS7 FGF2 JAM2 CCR7 DLK1 C5AR1 TJP1 HAVCR2 CTSD SFRP4 CXCR3 TNFRSF1A LGALS1 PDPN CD69 DCHS1 ARHGEF5 EPOR ITGAV SCN5A CD33 CD9 APOD TSHR OCLN PLA2G5 TNFSF13B PEBP1 POPDC1 GABRA5 GPR20 HRH1 CD55 IL27 FLVCR2 CD200R1 CD1C CNR1 GRIN2A THY1 KLRC2 FCRL3 LGR4 MPZ OR6P1 PVR PROCR ENPP4 MRGPRG OR4F21 GPR183 OR5L2 NRXN1 RC3H2 FASLG GDF3 CD40 SCUBE1 OR10K2 FFAR3 GLRB GJB4 STIM1 CFI F2R OLR1 TNFSF14 SLC39A2 LEPR CELSR2 APOH CAV3 OR5T1 PDCD1 RAMP2 SDC4 ITGAX IL33 OR51D1 C11orf24 OR1S2 ANTXR1 ITGB2 PAQR4 GDI2 KCNE2 IL12B GPR3 PCDH18 ASTN1 OR2A7 IL21R BEST4 SIT1 RHBDL2 FCER1A OR6N2 CD3E SDC1 CADM3 MRC2 REEP2 CCL25 ADGRE3 LGR5 VSTM4 LPAR1 NMUR1 PLAU ADRB1 APOC2 CCL5 STX2 PANX1 IL1RN MYO9B SLC22A11 FAT1 CD320 OR2AE1 CSF3R GPR160 NPFFR1 AQP11 OR2A25 HTR7 OR7A5 TRIP10 IL23A ST6GAL1 SLC46A2 SEMA7A CD40LG MS4A1 ABCG1 PLXND1 P2RY11 OR51A7 HCAR2 NTSR1 SLC22A6 NRP1 CD276 SLC22A1 PTGFRN PAM FNDC5 WNT7A AMIGO1 BACE2 ACE KCNJ12 TNFRSF13B HSPA8 CLPTM1 MSLN GPR157 XCR1 CD5 ERBB2 OR4K1 IL12RB1 DAGLB CD48 JAG1 CSF2RA ATRAID CD5L HHIP PIEZO1 IL17B GPR101 C3AR1 ASIC1 INSR OR10AD1 CRB2 CHRNA7 PRNP C5AR2 OR10V1 IL17RC PTH2R CRB1 AMN PCDHA6 OR2T1 P2RY12 CD38 ROBO2 SELP ADGRE1 GPLD1 TGFBR1 DPP4 PCDHGB1 LIF CD70 PRLHR HSPB1 LEFTY1 BST2 TMEM231 TGFBR3 GPRC5D SLC29A2 KCNA3 ERP44 CNTF TTYH3 MC4R IDO1 OR1N2 NR4A2 TENM2 EPHA3 TNFSF13 ATP1B2 SLC22A16 ITGB7 FLT3 OR5T3 NPFFR2 PGRMC1 SCNN1B SCTR PCDHGC5 LY75 DNER FGG CMTM6 GRIN1 MILR1 KCNK18 CLDN18 CD72 SPP1 SLC12A9 OR5J2 SLC2A4 SLC6A2 HEG1 CADM1 SEZ6 EDNRB OR2T10 PRSS8 TNFRSF13C THSD7A NRCAM RELL1 OR2Z1 ADGRF4 APP SLC6A6 BTLA SCNN1D PLXDC1 BACE1 COL6A2 ENTPD5 CNNM4 IFNA1 IGF2R NTRK1 CHRNA1 CCL21 ADGRA3 WFDC1 FCGR2B TGFB1 GPR63 GLP2R PCDH7 PLA2G1B CSPG5 IL17RD GALR2 FN1 PF4 PDGFRA GPM6A CHRNB3 FGFBP1 HMGB1 CD44 HPN CXCL14 MRC1 GPC4 SGCB OR14A2 SCARA5 HCRTR2 HRH4 GJA4 UMODL1 ITGAL ADGRG7 ACVR1B PLXNB3 INTU STAB2 UNC93A F5 CD4 M6PR OR6B1 NUP85 MIP KEL CCL2 CD7 ADGRG4 NPTN CDH11 SLC8A1 SLC46A1 ADAM8 CXCR5 CXADR LBP HSPD1 GPR174 PECAM1 ADCYAP1R1 VIPR2 TENM1 FURIN CDH8 SBDS CDH15 GABRP PTPRG PLA2G2A PCDHGA12 CD3G IL33R DDR2 GPR149 IFNAR1 CDH6 IL24 EFNA5 IL6 CLEC5A KLRC1 FOLR1 CAP1 OR4F3 FGFR4 OLFM4 SUSD2 GPI TNFRSF14 ITGA2 GDF5 PDIA4 FAS SLAMF1 ACHE PARM1 LY6G5B SLC52A2 OR4M2 SLC29A4 LTB4R CDH2 CD226 HSPA2 OR52I2 CTSL VWF TAAR5 MCOLN1 ADAM2 C8B ROBO1 PCDH20 CCRL2 SPN LAP3 PDGFC SEMA4D TREM2 SLC4A1 TNFRSF12A OR4C3 CD1A TRAF3 RXFP3 THSD1 CD37 PGLYRP1 P2RY10 CDON SUCNR1 CDH4 IGFLR1 GABRA2 IL15 TNFSF12 PDGFB SLC51A GJB3 MSN SLCO6A1 MSTN STEAP4 OR9K2 SELPLG ADRA2C OR2AK2 GABRA1 CD86 DAGLA GPR50 ICAM2 TNFSF9 PTPRR GPR132 XCL1 DSC2 ABCB1 CD22 CCR1 OR52E2 SPPL2A RYK NID2 CD163 CX3CR1 OR56B1 IL2RA CCL19 SEMA6C OR10P1 SLC9A1 SLCO1A2 DRD5 ULBP1 KLRC3 GPR65 C1QBP GDF10 SCNN1G AIPL1 KCNH5 CHL1 RALA CD6 GPR45 SLC8B1 ESYT3 ITGA9 LTB MTNR1B ADGRA2 GPR148 SLCO3A1 BOC BMPR2 ENPP1 OR2B11 CXCL16 IL7 NCR3LG1 ERBB3 IL6ST CXCL12 ADGRG6 PCDH17 GREM1 AMIGO2 FGF10 OR6B2 GPR18 ICOS TFF1 HSPA5 SLC41A1 GPR17 MS4A6A FGFR2 PLXNA1 CHRNA5 ANO9 TGFBR2 MYOF OR51M1 DUOX1 PLXNA4 LY9 IL18BP OLFM1 CD200 IL10RB CNNM2 JAML FPR2 GJB2 CD247 CNRIP1 FCGR1A PCSK6 ITGA3 CD19 GABRA6 AQP4 SCARB2 S1PR5 AGTR1 SORT1 CXCR2 IL15RA PCDHGB5 IL1R2 LPAR3 OR1L3 GRIK5 PODXL OR10R2 MYOC ACVR2B CDH9 MCAM CEACAM21 NFASC OR10A7 HTR1A
